Paper: PMC6613862
Source: Rummagene, which extracts columns of genes from supplementary tables. Genes are given as human symbols even where the study used another organism, and not in the table's order.

Column: ct9-10-e00053-s001.docx-2-Table_3_Representative_DEGs_Grouped_by_Cellular_Function_Pathway_1
Caption: SUPPLEMENTARY MATERIAL
Genes (31): ADH1C ADH4 ALDOB ANXA10 APOA4 APOB CD44 CEACAM5 CEACAM6 CLCA1 COL12A1 CXCL8 CYP2C9 DEFA5 DEFA6 FN1 GBA3 GSTA1 GSTA2 LCT MMP1 MMP7 PCK1 POSTN RBP2 SI SLC12A2 SPP1 SULF1 TMPRSS15 UGT2B17

Column: ct9-10-e00053-s001.docx-7-Supplemental_Table_2_List_of_DEGs_in_each_comparison
Caption: SUPPLEMENTARY MATERIAL
Genes (56): ACE2 ADAMDEC1 ADH1C ADH4 AKR1B10 ALDH1A1 ALDOB ANPEP APOA4 APOB ASAH2 ASAH2B CLCA1 CPS1 CREB3L3 CYP2C18 CYP2C19 CYP2C9 CYP3A4 DEFA5 DEFA6 DHRS11 DMBT1 FABP2 FOLH1 GBA3 GIP GSTA1 GSTA2 HSD17B2 ITLN2 LCT MEP1A MEP1B MGAM MME MS4A10 MT1H MTTP PCK1 PDK4 RBP2 REG3A SI SLC15A1 SLC26A3 SLC28A2 SLC2A2 SLC4A4 SLC5A1 SLC6A19 SMIM24 SST TMPRSS15 UGT2A3 UGT2B17

Column: ct9-10-e00053-s001.docx-7-Supplemental_Table_2_List_of_DEGs_in_each_comparison_1
Caption: SUPPLEMENTARY MATERIAL
Genes (37): ANO1 ANTXR1 ANXA2 CD44 CEMIP DUOX2 GAPDH GDF15 H1-4 H2BC12 HOXB5 HSP90AB1 IFITM1 IFITM2 IFITM3 KIF5B KPNA2 KRT18 MMP2 MXRA5 MYOF ODC1 PGK1 PKM PLP2 RAB31 RPL19 SLC2A1 SOX9 SPTBN1 TGFBI THBS1 THBS2 TNC TNS4 TUBA1B VCAN

Column: ct9-10-e00053-s001.docx-7-Supplemental_Table_2_List_of_DEGs_in_each_comparison_3
Caption: SUPPLEMENTARY MATERIAL
Genes (7): ADH1C CLCA1 CPS1 DEFA5 DEFA6 HMGCS2 MT1G

Column: ct9-10-e00053-s001.docx-7-Supplemental_Table_2_List_of_DEGs_in_each_comparison_4
Caption: SUPPLEMENTARY MATERIAL
Genes (19): ANTXR1 BGN CEACAM5 COL12A1 COL1A1 COL1A2 COL3A1 COL6A3 CXCL8 FN1 GREM1 MMP2 POSTN RAB31 SCD SPARC SPP1 SULF1 VCAN

Column: ct9-10-e00053-s001.docx-7-Supplemental_Table_2_List_of_DEGs_in_each_comparison_5
Caption: SUPPLEMENTARY MATERIAL
Genes (14): ALDOB APOA4 APOB ASAH2B CYP3A4 GSTA1 GSTA2 LCT MEP1B MME RBP2 SLC15A1 SLC26A3 TMPRSS15

Column: ct9-10-e00053-s001.docx-7-Supplemental_Table_2_List_of_DEGs_in_each_comparison_7
Caption: SUPPLEMENTARY MATERIAL
Genes (14): ADH1C ADH4 ALDOB ANXA10 APOA4 C17orf78 CES1 CLCA1 CPS1 DMBT1 FABP1 LCT RBP2 SI

Column: ct9-10-e00053-s001.docx-8-Supplemental_Table_3_FAP_cases_with_undefined_results_on_PCR
Caption: SUPPLEMENTARY MATERIAL
Genes (5): ANXA10 APOA4 CEACAM5 SI SPP1
